Paper: PMC10329041
Gene lists read by software from the paper's tables and supplementary files (Rummagene). Names were converted to human gene symbols, whatever the organism studied; row order is not kept.

Column: mmc1.pdf-7-ATF7IP; mmc1.pdf-7-ATF7IP_1
Caption: of the untagged copy (Figure 1C). Sanger sequencing of knock-in amplicons confirmed in-frame integration (**Figure S1**)  Document S1. Figures S1–S7
Genes (22): RMND5A, CNOT10, RANBP10, YPEL5, ARMC8, CNOT1, CNOT2, CNOT7, UBE2H, MAEA, GID4, TRIM28, CNOT9, SETDB1, CNOT3, CNOT6L, WDR26, RANBP9, GID8, CNOT11, CNOT8, CNOT6

Column: mmc1.pdf-7-CNOT11
Caption: of the untagged copy (Figure 1C). Sanger sequencing of knock-in amplicons confirmed in-frame integration (**Figure S1**)  Document S1. Figures S1–S7
Genes (16): TOP1, MED1, CNOT6, TRIM28, CNOT3, CNOT1, SETDB1, CNOT7, CNOT9, ANAPC10, CNOT2, EIF3A, ATF7IP, CNOT10, CNOT6L, CNOT8

Column: mmc1.pdf-8-ATF7IP
Caption: of the untagged copy (Figure 1C). Sanger sequencing of knock-in amplicons confirmed in-frame integration (**Figure S1**)  Document S1. Figures S1–S7
Genes (17): WDR26, CNOT7, CNOT10, CNOT3, ARMC8, MAEA, GID4, CNOT1, GID8, TRIM28, CNOT6, CNOT2, CNOT11, RMND5A, SETDB1, RANBP9, RANBP10
